Gene lists read by software from the paper's tables and supplementary files (Rummagene). Names were converted to human gene symbols, whatever the organism studied; row order is not kept.

Genes (19): CD99, COL6A3, LAMA2, COL4A2, LAMC1, THBS1, FN1, MIF, IGF1, LAMB1, COL4A1, COL6A2, PTN, COL6A1, LAMA4, MDK, COL1A1, THBS2, COL1A2
Column: Supplementaryfile1.docx-0-Ligand

Genes (8): NUCLEOLIN, CD44, CD47, SDC1, SDC4, ACKR3, LRP1, CD99
Column: Supplementaryfile1.docx-0-Receptor

Genes (15): THBS1, LAMA4, COL1A2, COL1A1, FN1, COL6A3, THBS2, CD99, LAMC1, COL6A1, IGF1, TNXB, COL6A2, CXCL12, LAMA2
Column: Supplementaryfile1.docx-1-Ligand

Genes (6): CD44, CD47, ACKR3, CD99, SDC1, SDC4
Column: Supplementaryfile1.docx-1-Receptor

Genes (272): SAMHD1, PPP1R15B, ABCA8, STAT3, NTRK2, CDKN1A, FOSB, GFPT2, KLF2, XBP1, ICAM1, PTGS2, SERPINF1, GEM, NR4A2, MIDN, FOSL1, FBLN1, IGFBP7, ABCA6, REL, RGS2, PIM3, GAS6, TNFAIP6, CPVL, MYADM, MEDAG, MAT2A, ANGPTL2, DUSP1, ELL2, GPRC5A, LRP1, YWHAZ, CSRNP1, PTGDS, CXCL14, EMP1, GPC3, ETS2, FOSL2, HAS1, DNAJA1, FBLN5, LAMA2, VIM, RNASE4, FILIP1L, ADAMTS1, ANGPTL1, HSPB6, ERRFI1, TMT1A, PTX3, C1R, CRISPLD2, MGST1, SPRY2, BDKRB1, ITM2A, ARID5B, OGN, RHOU, DCLK1, MSX1, PLAGL1, ABCA10, ID2, LSP1, C7, RARRES1, CXCL2, CREM, MT2A, DCN, FST, ENPEP, NFKBIA, CFH, SCPEP1, FSTL3, OMD, PDLIM3, NRP1, NFE2L2, C3, KLF4, MCL1, INSIG1, ZC3H12A, CCL2, GPX3, JUND, UBC, PCF11, GFRA1, ADAM33, COL14A1, FGL2, CXCL3, MT1M, SLIT3, SLC19A2, FOS, ZBTB21, DDX3X, C16orf89, MT1A, TNFAIP2, JUNB, TIMP3, NNMT, PTPRS, RASD1, SFRP2, WNT11, COLEC12, SGCE, TFPI, PLAU, CXCL8, OLFML3, IGSF10, KDM6B, CEBPB, MGP, THBS1, IGFBP4, C1S, PER1, CYBRD1, MARCHF3, CYCS, CEBPD, COL15A1, IRF1, TFPI2, BTG2, ABI3BP, CCN5, PTGFR, OGFRL1, KLF9, MYC, CCNH, CXCL12, F3, SERTAD1, CHD1, PPL, PTGER4, EPHX1, SPTBN1, PLPP3, B4GALT1, PODN, PRNP, BCL3, ZFP36L2, NFIB, ARID5A, IL6, MT-ATP8, SFPQ, YBX3, EIF1B, CCN1, EDNRB, ALDH1A1, STEAP4, ZFP36, SERPING1, MT1X, PXDC1, EMP2, MAFF, ADH1B, NR4A3, CYGB, ABCA9, NAMPT, ZFAND5, FMO2, SPRY1, ITIH5, ADIRF, CDC42EP4, PLBD1, CCNL1, NFKB1, CFI, SELENOP, NEGR1, TMEM176B, SOCS3, RANBP2, DDX5, NR3C1, SRSF3, PIM1, PLK2, DYRK3, SRGN, CCDC80, ATF3, SRRM2, EGR1, SVEP1, CSF3, SOD3, PID1, SPART, CTSF, PLTP, KLF6, EFEMP1, GPNMB, SRPX, MLF1, FAM13A, ADAMTS4, IGFBP5, LMNA, COL6A2, DDX21, ZNF331, SFRP1, TMEM176A, MMP19, FGF7, RSPO3, FXYD1, SLC2A3, CD302, NR4A1, NFIL3, PER2, TIPARP, HLA-E, TNNT3, PPP1R15A, SOD2, CRABP2, ANK2, NOLC1, SPON1, HLA-DRB1, APOD, EIF1, PCOLCE, LIFR, GSN, PLXDC1, SPSB1, NFATC1, CPE, PDGFRL, WSB1, CTSL, LDLR, EIF4A3, PLAUR, BAG3, DPT, LAMC1, SLC43A3, SPARCL1, PNRC1, PDK4, C11orf96, ATP1B3
Column: Supplementaryfile1.docx-3-Gene

Genes (184): FN1, OSR2, LAMTOR1, TMSB4X, RPS6, HINT1, TPM2, CD248, DAD1, RAC1, RPL27A, MFAP5, RPL29, RPL15, CD55, UQCR10, MRPL33, RHOA, HLA-B, RPL23A, VDAC2, SOX4, RPL23, RPLP1, CFL1, CALM2, TRMT112, LGALS1, RPL19, PRDX1, SKP1, GJA1, LAPTM4A, RPS16, FTH1, MMP14, COXFA4, CTSB, SERF2, PFDN5, EIF4A2, ANAPC11, EEF1A1, NBL1, MYL6, RPS27L, SPARC, IFITM3, HSPB1, ADI1, BANF1, ARPC5, SPATS2L, CSDE1, TCEAL4, PAM, RPL3, ITGB5, ST13, ACTB, SRP14, RPL12, RPL26, CLTA, RAB2A, DYNLL1, CAPZB, S100A11, RPL30, OSTC, CMTM3, BRK1, PARK7, GBP2, PTMA, RPS14, H3-3A, RPS23, PALLD, DYNLT1, HNRNPA1, BTF3, SUMO2, RPS3, GNG5, TAX1BP3, MT-CO1, TXN, ZEB1, MARCKS, IFI27, CWC15, H4C3, ARPC2, C19orf53, HLA-A, RPL5, COX7B, PKM, PEBP1, RPL8, COX6B1, IFI6, COL5A2, COX7A2, FLNA, BRI3, TMEM14C, PSME2, ANTXR1, CCN2, COX4I1, MYH9, VMP1, RPS25, HSPA1A, COL3A1, RPS2, TUBB, CNN3, ATP5MC2, TAGLN, RPL28, IFITM1, FBN1, BGN, HSPA1B, PSMB5, COPS9, TMSB10, H1-10, YWHAH, MFAP2, RPL31, TPM1, MT-CO3, CD151, PPIA, NAP1L1, UQCRQ, ESD, RPS4X, RPL27, COX6C, ATP5MC3, ATP5MG, PSMB3, COL1A1, RPS3A, RPS12, SOD1, ATP6V0E1, COX8A, RPL13A, OST4, ACKR3, COX7C, MYL12B, B2M, GSTO1, ACTG1, GAPDH, SULF1, NDUFB4, MYL12A, MT-CO2, H1-0, ATP5F1C, HLA-C, REXO2, MYL9, CHCHD2, RPL13, VCAN, SFRP4, RPS13, RBX1, NDUFC1, SNRPD2, MIF, ASPN, PRSS23, SEPTIN2, ARLN
Column: Supplementaryfile1.docx-3-Gene_1

Genes (11): IGSF10, GPC3, EIF4A3, TNFAIP6, CCL2, PTX3, PLAU, CXCL3, CXCL2, LDLR, IL6
Column: Supplementaryfile1.docx-4-Gene

Paper: PMC13500651
